Paper: PMC10770969 (part 2 of 2)
Source: Rummagene, which extracts columns of genes from supplementary tables. Genes are given as human symbols even where the study used another organism, and not in the table's order.

Column: 12943_2023_1912_MOESM12_ESM.xlsx-Supplementary_Table_4-Unnamed_2
Caption: from anti-HNRNPC RIP assay of control cell and circPPAP2B knockdown ccRCC cells (Supplementary Table **4**)  Additional file 12: Supplementary Table 4. Skipped exon events of RNA-Seq
Genes (1714): AARSD1, AASS, ABCA10, ABCA7, ABCB10, ABCB6, ABCC1, ABCC10, ABCC4, ABCC5, ABCC9, ABCD4, ABHD14B, ABHD16A, ABHD2, ABI3BP, ABLIM3, ACADSB, ACAT1, ACOT9, ACOX3, ACP7, ACSF3, ACSL4, ACSS1, ACTR8, ACVR2A, ACYP1, ADAM15, ADAM22, ADAM32, ADAMTS12, ADAMTS7, ADAMTSL5, ADAR, ADCY7, ADD2, ADGRB2, ADGRG3, ADGRG6, ADGRL1, ADHFE1, ADNP, ADPGK, AFAP1, AFDN, AFF3, AFMID, AGAP2, AGBL2, AGO3, AGPAT1, AGPAT5, AHI1, AIRIM, AK9, AKAP17A, AKNAD1, AKR1E2, AKT2, ALDH7A1, ALDH8A1, ALG13, ALG5, ALKBH3, ALMS1, ALS2, AMBRA1, AMD1, AMMECR1, AMMECR1L, AMN1, AMPD2, AMZ2, ANK2, ANK3, ANKHD1, ANKIB1, ANKLE2, ANKRD13A, ANKRD27, ANKRD28, ANKRD36, ANKRD36C, ANKRD42, ANKRD46, ANO5, ANO6, ANXA2, AOPEP, AP1S2, AP2M1, AP3B1, AP3S1, AP4M1, APBB2, APH1B, APIP, APMAP, APOOL, APPL2, ARFGEF3, ARHGAP1, ARHGAP12, ARHGAP17, ARHGAP39, ARHGAP40, ARHGAP8, ARHGEF3, ARHGEF37, ARHGEF7, ARID5A, ARL13B, ARL15, ARL16, ARL5A, ARMC8, ARMCX2, ARMH1, ARSA, ASAP1, ASAP3, ASB3, ASB8, ASCC1, ASF1B, ASPH, ASPHD1, ATAD5, ATF2, ATG13, ATG4B, ATL2, ATP11A, ATP13A3, ATP2A2, ATP2C1, ATP5F1C, ATP5MG, ATP5MK, ATP6V0B, ATP6V1D, ATP9B, ATPAF2, ATXN1, ATXN2, ATXN2L, ATXN7, AZI2, AZIN2, B3GALNT1, B3GALNT2, B3GNT4, B4GALT1, B4GALT4, B4GALT6, BAALC, BAG4, BAHCC1, BANK1, BANP, BBOF1, BBS5, BBS9, BBX, BCAR1, BCAS2, BCAS3, BCAT2, BCL2A1, BCL2L11, BCL2L13, BCLAF1, BCOR, BDH1, BDKRB2, BEND6, BICDL1, BIN3, BIRC6, BIVM, BKGD, BLM, BLOC1S5, BLOC1S6, BLTP1, BMAL2, BMF, BOD1L1, BORA, BRCA2, BRD10, BRF1, BROX, BTBD8, BTRC, C12orf60, C16orf95, C19orf44, C1D, C1orf159, C2, C21orf91, C2CD5, C6orf136, C6orf52, C7orf57, C8orf58, CACNA2D1, CACNB4, CALCOCO1, CALCRL, CALM2, CAMK2G, CAMKK2, CAMLG, CAMTA1, CAMTA2, CANX, CAPG, CAPN7, CAPRIN2, CARD8, CARF, CAST, CBR4, CBX4, CBY1, CCAR2, CCDC102B, CCDC112, CCDC122, CCDC125, CCDC126, CCDC148, CCDC150, CCDC163, CCDC25, CCDC43, CCDC7, CCDC88B, CCDC90B, CCDC92, CCM2, CCNL1, CCNL2, CCNT1, CCNT2, CCNYL1, CCP110, CCS, CD44, CD46, CD99, CDA, CDC123, CDC14B, CDC16, CDC42BPA, CDC45, CDH24, CDK10, CDK12, CDK20, CDK4, CDK7, CDNF, CDPF1, CDR2, CELF1, CENATAC, CENPU, CENPX, CEP164, CEP170, CEP20, CEP250, CEP44, CEP63, CEP72, CEP83, CEP85L, CEP97, CEPT1, CERS4, CERS5, CFAP20DC, CFAP68, CFAP69, CFDP1, CHD1L, CHD2, CHD6, CHEK2, CHID1, CHN1, CHST11, CIB2, CIZ1, CKB, CLDN12, CLDND1, CLEC16A, CLHC1, CLIP4, CLMN, CLN3, CLOCK, CMC2, CNN2, CNOT10, CNOT11, CNTNAP3, CNTRL, COA1, COBLL1, COG7, COL25A1, COL4A6, COL6A3, COPG1, COPS7B, COQ2, CORO6, CPM, CPNE1, CPNE7, CPQ, CRACR2B, CRAMP1, CRCP, CREB5, CREBZF, CREM, CRIM1, CRTAP, CRTC1, CSNK2A1, CSPP1, CTBP2, CTDP1, CTDSP2, CTNS, CTPS1, CTSC, CTTN, CWC25, CYB5R1, CYP24A1, CYP2R1, CYRIB, DAB2, DAG1, DBF4B, DCAF10, DCAF17, DCAF6, DCBLD1, DCLRE1C, DCP2, DCPH1, DCUN1D1, DCUN1D4, DCUN1D5, DDO, DDX10, DDX11, DDX39A, DDX42, DDX5, DDX50, DDX55, DDX60L, DEMA1, DENND10, DENND1C, DENND5A, DEPDC1, DEPDC4, DERL2, DGKA, DGKZ, DGLUCY, DGUOK, DHX30, DIP2B, DISP1, DLG4, DLST, DMXL2, DNAAF11, DNAH14, DNAH5, DNAH6, DNAI7, DNAJB13, DNAJC21, DNAJC24, DNAJC27, DNAJC4, DNAJC6, DNM1, DNM1L, DNMT3B, DOCK1, DOCK6, DOLPP1, DOP1A, DPH5, DPH6, DPM1, DPY19L1, DPY19L2, DPY30, DRAM1, DRC1, DRC10, DROSHA, DSC3, DSCC1, DST, DTNB, DTX3, DUS2, DYNC2I1, DYNC2LI1, DYRK3, E2F3, E2F6, EAF2, EARS2, EBF4, EBPL, ECD, ECHDC2, ECI2, EDC3, EDEM3, EED, EEF1D, EFCAB13, EFCAB5, EFL1, EFNA5, EFR3A, EGF, EGFL7, EHBP1, EIF4A2, EIF4G1, EIF4G3, ELF2, ELFN2, ELL2, ELP3, EMC8, EML1, EML6, ENAH, ENC1, ENPEP, ENTR1, EOMES, EPB41, EPN3, EPOR, EPS15L1, EPS8, EPS8L2, ERAP1, ERBB3, ERBIN, ERCC2, ERCC3, ERCC6L2, ERF, ERI3, ERICH1, ERICH2, ERLEC1, ESCO1, ESYT2, ETFDH, ETV7, EVA1A, EVI5, EXOC1, EXOC3, EXOC4, EXOC6B, EXOG, EXTL3, EZH2, FAF2, FAM114A1, FAM114A2, FAM13A, FAM13B, FAM151B, FAM161A, FAM168A, FAM171A2, FAM227A, FAM227B, FAM228B, FAM53C, FAM81A, FAM86B2, FAM90A1, FANCA, FANCI, FANCM, FAS, FBH1, FBL, FBXL2, FBXO44, FBXO7, FBXW11, FCSK, FDFT1, FECH, FER, FERRY3, FEZ2, FGF1, FGFR1, FGFR3, FHL2, FHOD3, FIGN, FIP1L1, FKBP10, FKBP15, FKBP7, FKRP, FKTN, FLOT2, FLVCR1, FNBP4, FNTB, FOSL1, FOXK2, FPGS, FRAS1, FRMD4A, FRS2, FRYL, G2E3, G3BP1, G3BP2, GABBR1, GABPB2, GALK2, GALNT13, GALNT14, GAPVD1, GART, GATAD2A, GATAD2B, GBA2, GBF1, GEMIN2, GGT1, GIGYF2, GINS1, GINS3, GIT2, GK, GLMN, GLS, GMPPA, GNB1L, GNPAT, GNPDA1, GNPDA2, GOLGA4, GOLGA8M, GOLGA8R, GOLPH3L, GOLT1B, GOSR1, GPATCH4, GPATCH8, GPBP1, GPBP1L1, GPC2, GPR141, GPR155, GPSM2, GRB10, GRIN2B, GRIPAP1, GSAP, GSK3B, GSN, GTF2A2, GTF2H2, GTF2H3, GTF2I, GTF2IRD1, GTF3C2, GUCY1A1, GUCY1B1, HAPLN3, HAUS4, HDAC11, HDGFL3, HDX, HEATR5A, HECTD2, HECTD3, HERC1, HERC4, HERC5, HERC6, HHAT, HIC2, HIF3A, HIVEP3, HM13, HMBOX1, HMCN1, HMGCS1, HMGN3, HMGXB3, HMGXB4, HMMR, HNF4G, HNRNPH1, HNRNPR, HSF4, HSP90B1, HSPA12A, HSPBAP1, HUWE1, HYCC1, HYLS1, HYOU1, ICA1L, ICOSLG, IDE, IFI27L1, IFNGR2, IFRD2, IFT122, IFT172, IFT80, IFT88, IFTAP, IGF2BP2, IGF2BP3, IGFN1, IKBIP, IL13RA2, IL15RA, IMMP1L, IMPA1, IMPA2, INO80D, INPP1, INSIG1, INSYN2A, INTS11, INTS13, INTS14, INTS4, INTS6, INTU, IQCB1, IQCH, IQCK, IQSEC1, ISYNA1, ITGB5, ITPR1, ITPR3, ITPRID2, ITSN1, JADE2, JAK2, JKAMP, JPT1, KANK1, KANSL1L, KANSL3, KATNA1, KATNIP, KCNC4, KCNJ16, KCP, KCTD20, KCTD6, KDELR3, KDM4B, KDM4C, KDM5A, KDM7A, KDSR, KIAA0319L, KIAA0586, KIAA1191, KIAA1217, KIF13A, KIF16B, KIF18A, KIF23, KIF6, KLHL23, KLHL24, KLHL7, KLHL8, KMT2A, KMT2C, KMT2E, KMT5B, KMT5C, KNTC1, KRABD3, KREMEN1, KRI1, KRIT1, KSR1, L3MBTL4, LAMA2, LAMA5, LARP4, LARP4B, LAT2, LBR, LCLAT1, LCORL, LETM2, LETMD1, LGMN, LHFPL2, LHPP, LIG4, LIN54, LMCD1, LMF1, LNPEP, LONRF3, LPAR1, LPIN1, LPIN2, LRCH3, LRP12, LRRC23, LRRC27, LRRC49, LRRC63, LRRC75B, LRRFIP1, LRRFIP2, LRRN3, LRSAM1, LRTOMT, LST1, LTBP2, LTBP3, LTO1, LVRN, LYPLAL1, MACF1, MACROD2, MADD, MAEA, MAGOHB, MAP2K4, MAP2K5, MAP3K15, MAP3K9, MAP4, MAP4K2, MAP4K4, MAPK15, MAPK3, MAPK8, MARCHF7, MARK3, MARVELD2, MATCAP1, MATCAP2, MATN2, MATR3, MBD1, MBNL1, MBOAT2, MBTPS1, MCCC2, MCM5, MCM8, MCOLN3, MCPH1, MCTP1, MCUB, MDC1, MDM2, MDN1, MEAK7, MECP2, MECR, MED15, MED31, MED6, MEF2B, MEF2D, MEGF6, MELK, MEN1, MET, METAP1, METTL15, METTL25, METTL26, METTL27, METTL3, METTL8, MFAP3L, MFF, MFSD11, MFSD8, MGME1, MGST3, MICAL2, MICAL3, MICOS10, MICOS10-NBL1, MIER2, MILR1, MINDY3, MIPOL1, MITD1, MKI67, MKS1, MMP24, MOCOS, MOK, MON2, MPC1, MPDZ, MPG, MPHOSPH9, MPP4, MPV17, MPZL1, MROH8, MRPL52, MRPL55, MRPS15, MRPS25, MRPS6, MRRF, MSANTD2, MSR1, MSRB3, MT1A, MTAP, MTCP1, MTDH, MTF2, MTFR1L, MTMR2, MTOR, MUC1, MVB12A, MVD, MYCBP2, MYL12A, MYLK, MYO18A, MYO19, MYO1B, MYO6, MZF1, NAA16, NAA25, NAA80, NAB1, NADK, NAGK, NAGLU, NAPA, NAPRT, NARS2, NAT1, NAV1, NAV2, NBEAL1, NBEAL2, NBN, NBPF11, NCBP3, NCOA6, NCS1, NDE1, NDEL1, NDUFAF4, NDUFAF6, NDUFS8, NEDD1, NEDD4L, NEK4, NEK5, NEK6, NELFA, NENF, NF1, NFAT5, NFE2L2, NFIA, NFIB, NFKBIZ, NGLY1, NHSL1, NIN, NIPA2, NIPAL2, NIPAL4, NIPSNAP3B, NISCH, NKTR, NLRP1, NLRX1, NMRAL1, NMT1, NMT2, NOD1, NOL8, NOMO3, NOP58, NPAS2, NPIPA9, NPIPB5, NPIPB9, NPTN, NR2C1, NR2C2AP, NR4A1, NRCAM, NRDE2, NRF1, NRG1, NSD2, NSD3, NSRP1, NSUN2, NT5C2, NT5C3B, NTAN1, NUAK2, NUBP2, NUCKS1, NUDT22, NUDT4, NUMB, NUP214, NUP42, NUP50, NUP58, NUP62, NUP85, NUP98, OBSCN, OCIAD2, ODF2, ODF2L, OGT, OLFML2A, OPTN, OR51B5, OSBPL6, OSBPL8, OSGEP, OTUD5, OXSR1, P2RX4, P2RX7, P3H1, PABIR3, PABPC1L, PACRGL, PADI3, PAFAH1B1, PAICS, PAK3, PALM, PALM3, PALS2, PAM, PAPLN, PAQR5, PARD3, PARN, PARP16, PARP8, PATJ, PAX8, PBRM1, PBXIP1, PC, PCED1A, PCED1B, PCGF5, PCGF6, PCMTD2, PCNX2, PDE10A, PDE8A, PDK1, PDLIM5, PDS5B, PDZD2, PELI3, PEX1, PEX26, PGAP2, PGGT1B, PHC1, PHC2, PHF1, PHF11, PHF12, PHF19, PHF2, PHF20, PHF21A, PHF5A, PHF8, PHKA2, PHKG1, PHLPP2, PHYKPL, PI4KB, PICALM, PICK1, PIGA, PIGB, PIGC, PIGF, PIGG, PIK3C2A, PIK3CB, PIKFYVE, PILRB, PIP4K2A, PIP5K1C, PKD1, PKIA, PLAC8, PLCB4, PLCG1, PLD2, PLD3, PLEKHA2, PLEKHG3, PLEKHG5, PLEKHM1, PLSCR1, PLSCR4, PLXNB3, PML, PMM2, PMS2, PNPLA2, PNPLA6, POC1A, POC5, POGLUT1, POLE2, POLL, POMT1, POU2F1, PPARG, PPARGC1B, PPFIA1, PPID, PPIL2, PPIP5K2, PPP1R12B, PPP1R16A, PPP1R18, PPP2R5C, PPP4R3B, PPRC1, PPT2, PRCC, PRDM15, PRDM8, PRELID3B, PRICKLE1, PRKAA1, PRKAB2, PRKAG1, PRKDC, PRKRA, PRKRIP1, PRMT7, PROCA1, PROSER1, PRPF18, PRPF39, PRPF40B, PRR11, PRR5, PRRC2C, PRSS23, PRSS36, PRTFDC1, PRUNE1, PSMC3, PSMD13, PTBP1, PTEN, PTK2B, PTPN11, PTPN2, PTPN21, PTPRE, PTPRJ, PUM1, PWWP3A, PXDC1, PYM1, QDPR, QRICH1, R3HDM1, RAB15, RAB18, RAB1A, RAB22A, RAB23, RAB28, RAB34, RABGAP1L, RAD17, RAD51D, RAI14, RALY, RAN, RANBP2, RAP1A, RAP1B, RAPGEFL1, RAPH1, RARS2, RASA1, RASSF7, RBBP7, RBBP8, RBFOX2, RBKS, RBM10, RBM12B, RBM23, RBM25, RBM34, RBM39, RBM4, RBM5, RBM6, RBMS3, RCL1, RDM1, RELCH, REPIN1, REPS1, RETREG3, REV3L, REXO5, RFC1, RFESD, RFTN1, RFX2, RGPD5, RGS10, RGS19, RGS5, RHBDL1, RHEBL1, RHOQ, RHOT1, RIC1, RIC8B, RICTOR, RIF1, RMP64, RNASET2, RNF14, RNF146, RNF167, RNF185, RNF19A, RNF34, RNF8, RNGTT, RNPS1, RPAIN, RPGR, RPGRIP1L, RPH3AL, RPL17, RPRD1A, RPS24, RPS6KB1, RPS6KC1, RPUSD1, RRM2, RRM2B, RSRC2, RSRP1, RTF2, RTTN, RUFY1, RUVBL1, RYK, SACM1L, SAMD14, SAMD4B, SASS6, SBF2, SCAMP1, SCAMP5, SCARB1, SCFD1, SCLY, SCN2A, SDK1, SEC13, SEC23B, SEC24D, SEC31A, SEC61A2, SECISBP2, SEL1L, SELENOF, SENP1, SENP3, SENP5, SENP6, SEPSECS, SEPTIN2, SEPTIN6, SERGEF, SERPINB6, SETD2, SETD5, SETMAR, SETX, SEZ6L2, SFXN2, SFXN5, SGCE, SGIP1, SGMS1, SGSH, SH2D3A, SH2D4A, SH3BP1, SH3BP2, SH3KBP1, SH3YL1, SHOX2, SHPRH, SIPA1, SIPA1L1, SIRT2, SIX5, SKA2, SKP2, SLC10A3, SLC10A7, SLC11A2, SLC12A4, SLC12A9, SLC16A12, SLC19A2, SLC19A3, SLC20A1, SLC20A2, SLC23A2, SLC25A14, SLC25A15, SLC25A17, SLC25A23, SLC25A26, SLC25A32, SLC25A35, SLC25A36, SLC25A45, SLC28A3, SLC29A2, SLC35B3, SLC35D2, SLC35E3, SLC35F5, SLC35H1, SLC36A4, SLC37A3, SLC38A1, SLC38A6, SLC38A7, SLC38A9, SLC39A11, SLC39A14, SLC46A1, SLC4A7, SLC66A2, SLC67A1, SLC68A1, SLC6A8, SLC71A2, SLC7A11, SLC7A2, SLC9A5, SLC9A8, SLCO2B1, SLCO4A1, SLMAP, SLTM, SLU7, SMAD5, SMAP1, SMARCA4, SMARCAL1, SMARCC2, SMC6, SMCHD1, SMG5, SMG7, SMPD4, SMPDL3A, SMS, SMURF1, SNAPIN, SNRK, SNRNP25, SNRNP70, SNTB2, SNX10, SNX5, SOCS7, SORBS2, SOS1, SOX30, SP100, SP110, SPAG1, SPAG4, SPATA6, SPATA6L, SPATS2L, SPDL1, SPECC1, SPECC1L, SPG11, SPG7, SPIN1, SPINK5, SPIRE1, SPOCD1, SPOP, SPRING1, SPRY4, SPTAN1, SPTBN4, SREBF1, SREBF2, SREK1IP1, SRPK2, SRRM1, SRRM2, SRSF11, SRSF3, SS18, SSBP2, SSH1, ST20-MTHFS, ST3GAL1, ST3GAL3, ST6GALNAC2, ST7L, ST8SIA6, STAG2, STAMBP, STARD3, STAT6, STAU2, STK3, STK36, STK38, STMP1, STRADA, STRBP, STRN3, STX16, STX3, SUCO, SUGCT, SULT1C2, SUMF2, SUN1, SUPT20H, SUPT5H, SVIL, SWI5, SYCP2, SYCP2L, SYNE1, SYNGAP1, SYNGR2, SYNJ1, SYNRG, SYT16, SYTL2, TAB3, TACC2, TADA2A, TAF1C, TAF1D, TAF2, TAF6, TAFAZZIN, TANGO2, TANGO6, TARS2, TARS3, TASOR2, TATDN1, TBC1D10A, TBC1D19, TBC1D22A, TBC1D2B, TBC1D31, TBC1D32, TBC1D5, TBCD, TBCE, TBCEL, TBL1XR1, TBP, TCF25, TCF7L2, TCP1, TCTN1, TDRD9, TEAD1, TEAD3, TEAD4, TEPSIN, TERF1, TESMIN, TEX10, TEX2, TEX22, TEX30, TEX9, TFDP2, TFPI, THADA, THAP12, THAP6, THAP9, THOC2, THOC5, THYN1, TIAL1, TIMM8A, TJAP1, TLE4, TLK2, TLR1, TM2D1, TM7SF2, TM9SF2, TM9SF4, TMBIM1, TMBIM4, TMC4, TMC6, TMCC1, TMEFF2, TMEM106C, TMEM116, TMEM129, TMEM131, TMEM135, TMEM138, TMEM139, TMEM141, TMEM144, TMEM165, TMEM185A, TMEM254, TMEM260, TMEM38B, TMEM59, TMEM62, TMEM63A, TMEM67, TMEM68, TMEM8B, TMEM94, TMEM9B, TMPO, TMPRSS5, TMX2, TNFRSF12A, TNFRSF1A, TNFRSF25, TNFSF12, TNFSF13, TNIK, TNS3, TOLLIP, TOM1L1, TONSL, TOP1MT, TOP3B, TOP6BL, TP53BP2, TP53I11, TPM1, TPRA1, TRA2B, TRAF3IP2, TRAPPC10, TRAPPC12, TRAPPC13, TRAPPC2, TRDMT1, TRIM14, TRIM16, TRIM2, TRIM35, TRIM37, TRIM55, TRIM59, TRIM66, TRIQK, TRMT1, TRMT10B, TRMT61B, TRMU, TRNT1, TRPS1, TRPT1, TRRAP, TSEN15, TSEN2, TSLIG3A, TSNARE1, TTC12, TTC21B, TTC23, TTC38, TTC8, TTI1, TTLL11, TTLL3, TTLL7, TUBB6, TUBD1, TULP3, TUSC2, TUSC3, TUT7, TXNL1, TYSND1, TYW2, U2AF1, UBA3, UBAP2, UBE2A, UBE2D4, UBE2E2, UBE2F, UBE2G1, UBE2K, UBN1, UBR1, UCHL5, UEVLD, UFD1, UGGT1, UGT2B7, UNC119B, UNKL, UQCC1, UROS, USF3, USP10, USP20, USP28, USP32, USP34, USP53, USP54, USP8, USPL1, VAMP7, VCF1, VEZT, VKORC1L1, VOPP1, VPS13B, VPS25, VPS26A, VPS29, VPS33B, VPS36, VPS37A, VPS41, VPS52, VRK2, VRK3, VTI1B, WARS1, WASHC2C, WASHC5, WDR20, WDR25, WDR27, WDR54, WDR55, WDR91, WDSUB1, WFDC3, WNK1, WNK4, WNT10B, XPO1, XPO6, XPO7, XRRA1, YIF1A, YIPF1, YME1L1, YPEL5, ZBBX, ZBTB20, ZBTB25, ZBTB38, ZBTB7B, ZC3H11A, ZCCHC10, ZCCHC7, ZCWPW2, ZDBF2, ZDHHC20, ZDHHC3, ZFAND5, ZFHX4, ZFP1, ZFYVE26, ZGRF1, ZHX3, ZMAT3, ZMIZ1, ZMIZ2, ZMYM6, ZNF121, ZNF133, ZNF148, ZNF185, ZNF195, ZNF202, ZNF207, ZNF215, ZNF23, ZNF268, ZNF277, ZNF28, ZNF280C, ZNF300, ZNF317, ZNF320, ZNF329, ZNF34, ZNF383, ZNF384, ZNF419, ZNF426, ZNF433, ZNF438, ZNF44, ZNF468, ZNF507, ZNF516, ZNF517, ZNF527, ZNF548, ZNF559-ZNF177, ZNF562, ZNF575, ZNF611, ZNF615, ZNF628, ZNF638, ZNF639, ZNF664, ZNF678, ZNF707, ZNF74, ZNF75D, ZNF778, ZNF786, ZNF808, ZNF827, ZNF888, ZNF90, ZNG1E, ZSCAN12

Column: 12943_2023_1912_MOESM14_ESM.xlsx-Supplementary_Table_6-Supplementary_Table_6_Predicted_miR-182-5p-binding_mRNA_by_TargedScan
Caption: RIP assay of control cell and circPPAP2B knockdown ccRCC cells (Supplementary Table 4 and **6**)  Additional file 14: Supplementary Table 6. Predicted miR-182-5p-binding mRNA by TargedScan
Genes (1315): AAK1, ABCA2, ABCD2, ABCE1, ABHD13, ABHD17B, ABL2, ABLIM1, ABTB3, ACAA2, ACADSB, ACER2, ACER3, ACTR2, ACVR1, ADAM10, ADAM19, ADAM22, ADAMTS18, ADAT2, ADCY2, ADCY6, ADD3, ADGRA2, ADGRB3, ADGRL1, ADGRL2, ADGRL3, ADK, ADRA2C, AEBP2, AGAP9, AGMAT, AGO1, AGO3, AGO4, AHCYL1, AHR, AJUBA, AK3, AK5, ALDH6A1, ALG9, AMMECR1L, AMN1, AMOTL2, ANGPTL1, ANK3, ANKHD1-EIF4EBP3, ANKIB1, ANKRD27, ANKRD44, ANKRD52, ANLN, ANP32B, ANTXR2, ANXA11, AP3M1, AP5M1, APBA2, APLN, APOB, APPL1, ARCN1, AREL1, ARF4, ARFGEF3, ARHGAP29, ARHGAP6, ARHGDIA, ARHGEF12, ARHGEF3, ARID2, ARID3A, ARID4A, ARL4C, ARMC1, ARRDC3, AS3MT, ASAP1, ASCC1, ASPNAT, ASTN1, ASXL3, ATAD2B, ATF7IP, ATG16L1, ATG7, ATOH8, ATP1B3, ATP8A1, ATP8A2, ATP9A, ATXN1, ATXN1L, ATXN3, ATXN7, AVPI1, AZIN1, B3GALT1, B4GALNT1, BABAM2, BACE2, BACH2, BAG4, BCAT2, BCL10, BCL11B, BCL2, BCL2L12, BCL2L13, BDNF, BHLHE22, BHLHE41, BICD1, BICD2, BMP2K, BMPER, BMPR1B, BNC2, BNIP3, BOD1L1, BOD1L2, BORCS7, BPNT2, BPTF, BRMS1L, BRPF3, BRWD1, BRWD3, C1GALT1, C1orf198, C2CD2, C2orf68, C2orf69, C2orf72, C8orf44-SGK3, C9orf72, CA10, CACNA1B, CACNA2D1, CACNA2D2, CACNB4, CADM1, CADM2, CALCR, CALN1, CAMK2N1, CAMKK2, CAMSAP2, CAPN5, CAPN7, CASD1, CASP2, CASTOR2, CBARP, CBFA2T3, CBLN4, CBR4, CBX2, CBX7, CC2D2B, CCDC117, CCDC144A, CCDC177, CCDC50, CCDC88A, CCDC92, CCN4, CCND2, CCND3, CCNJ, CCNY, CCSER1, CD164, CD2AP, CD47, CD96, CDC27, CDC37, CDC42BPA, CDC42BPG, CDC73, CDH20, CDH7, CDK1, CDK18, CDK6, CDS2, CEBPA, CELF1, CELF2, CELF6, CELSR1, CENPP, CEP128, CEP170B, CEP250, CEP41, CEP76, CEP83, CEP85L, CERS2, CERS6, CFAP418, CFL1, CGGBP1, CHAMP1, CHIC1, CHL1, CHMP1A, CHMP1B, CHMP2B, CHMP7, CHST1, CHST10, CHST11, CIAPIN1, CITED2, CLCN5, CLCN6, CLEC2D, CLIC5, CLOCK, CLPTM1L, CLSTN2, CMTM7, CNGA3, CNIH4, CNN3, CNNM2, CNNM3, CNOT2, CNOT6, CNOT6L, CNPY3, CNR1, CNTN1, COG3, COL13A1, COL25A1, COL4A4, COL5A1, COPS5, CORO1C, CPEB1, CRACD, CREB1, CREB3L1, CREB3L2, CREG2, CRISP3, CRISPLD2, CRKL, CROT, CRTC1, CSE1L, CSRNP3, CTDP1, CTDSP1, CTDSP2, CTTN, CUL5, CYB561, CYB5B, CYCS, CYLD, CYP1B1, CYRIB, DAAM1, DAB1, DAB2IP, DAZAP2, DCAF12, DCBLD1, DCP2, DCPH1, DCUN1D1, DCUN1D3, DCX, DDAH1, DDHD1, DDI2, DDTL, DENND2C, DENND5B, DENND6A, DENR, DEPDC1, DEPTOR, DERL1, DGCR2, DHCR24, DHX36, DICER1, DIXDC1, DKK2, DLGAP2, DMRT3, DMXL1, DNAAF9, DNAJB9, DNAL1, DOCK11, DOCK4, DOCK9, DOHH, DOK4, DONSON, DPY19L3, DR1, DRGX, DSCAM, DSG2, DST, DTD2, DTNBP1, DUSP1, DUSP22, DYNC1I1, DYNC1LI2, DYRK1A, DYRK2, EBF1, EBF3, EDNRB, EEA1, EFNA5, EFNB2, EGLN1, EGR3, EI24, EIF2AK2, EIF2S1, EIF3A, EIF3H, EIF3J, EIF4EBP2, EIF4EBP3, EIF5, EIF5A2, ELAPOR1, ELAPOR2, ELAVL2, ELAVL4, ELL, ELL2, ELMO1, EML5, ENY2, EOMES, EP300, EPAS1, EPB41L4B, EPHA3, EPHA7, EPHB1, EPHX3, ERBB4, ERC1, ERG, ERLIN1, ESCO1, ESRRG, ESYT1, ETF1, ETNK2, ETV3, EVI5, EVI5L, EVX2, EXT1, EYA3, F13A1, FAM107A, FAM110B, FAM133A, FAM13A, FAM151B, FAM167A, FAM168A, FAM171A1, FAM216A, FAM222B, FAM53C, FAM78A, FAM8A1, FAM91A1, FARP1, FAT3, FBN1, FBXL4, FBXO27, FBXO33, FBXO41, FBXO42, FBXW11, FBXW7, FEM1B, FEM1C, FGD4, FGF14, FGF9, FHIP2B, FHL1, FIGN, FKBP15, FLNB, FLOT1, FMR1, FN1, FNBP1, FNBP1L, FNDC3B, FOSL2, FOXF2, FOXK2, FOXN2, FOXN3, FOXO1, FOXO3, FOXP2, FOXQ1, FOXRED2, FRMD4A, FRMD5, FRS2, FST, FUT9, FXR1, FYCO1, FYTTD1, FZD3, GABBR1, GABRB1, GAD2, GALNT2, GAN, GAPVD1, GATA6, GCC1, GCNT1, GCNT4, GDF6, GDNF, GID4, GIT2, GJA3, GJC1, GK, GLB1L, GLRA3, GLRX2, GMFB, GMPS, GNA13, GNAI3, GNAQ, GNE, GPATCH2, GPC1, GPHN, GPR135, GPR158, GPR173, GPR22, GPR6, GPR85, GPRASP2, GPRC5A, GPRIN3, GRAMD1B, GRB2, GRHL2, GRIA1, GRID1, GRID2, GRIK3, GRIK4, GRM5, GRPEL2, GSPT1, GTPBP1, GUCY1A2, GXYLT1, H2BC9, H6PD, HAS2, HBEGF, HDAC2, HDAC7, HDAC9, HECW2, HES1, HHIP, HIF1AN, HMCN1, HMGCLL1, HNF4A, HOOK3, HOXA9, HSBP1, HSDL1, HSPA13, HYCC2, IER5L, IFFO2, IGDCC3, IGF1R, IGF2BP1, IGSF10, IGSF3, IKZF1, IKZF3, IL5RA, ILRUN, IMPG2, INIP, INO80D, INPP4A, INSIG1, INSIG2, INSL5, INTS6, IPO9, IQSEC2, IRF2BPL, IRF6, IRS4, ISL1, ITGB8, ITPR1, IVNS1ABP, JADE2, JAKMIP2, JAZF1, JMJD1C, KAT7, KCMF1, KCNA2, KCNC3, KCNH5, KCNJ13, KCNJ14, KCNJ5, KCNJ6, KCNK10, KCNMB2, KCNN3, KCTD16, KCTD2, KCTD7, KDELR1, KDM2B, KDM5A, KDM6A, KHDC4, KIAA0513, KIAA1217, KIAA1549, KIF19, KIF26A, KIF3B, KIF5A, KLF13, KLF15, KLF7, KLHDC10, KLHL13, KLHL18, KLHL2, KLHL28, KLHL31, KLHL38, KLHL7, KLHL8, KLHL9, KMT2A, KPNA1, KPNA3, KPNB1, KTN1, L1CAM, LAMC1, LARP1, LASP1, LCA5, LCOR, LDB3, LDLRAP1, LGI1, LHX1, LHX3, LIMCH1, LIMS1, LIN28A, LIPG, LMCD1, LMOD1, LMTK1, LMTK2, LPP, LRCH2, LRIG2, LRP10, LRP12, LRP1B, LRRC4, LRRC7, LRRC8C, LSM14A, LUZP1, MACIR, MAF, MAGEL2, MAGI1, MAK, MAN1A2, MAP1B, MAP1LC3B, MAP2K6, MAP3K3, MAP4K2, MAPK1IP1L, MAPRE1, MAPRE2, MARCHF3, MBLAC2, MBNL2, MCFD2, MCM9, MCMBP, MCTP2, ME2, MECOM, MED1, MED12L, MED14, MEF2C, MEF2D, MEIS2, MEOX1, MET, METTL8, MFAP3, MGAT5, MIGA1, MINDY3, MISP, MITF, MLLT1, MLX, MMD, MMP16, MOB1B, MOB3B, MORC3, MORF4L1, MPP1, MRAS, MRM2, MRTFB, MSL2, MTARC1, MTCH2, MTDH, MTERF3, MTSS1, MTURN, MYADM, MYB, MYD88, MYO19, MYO1C, MYO1D, MYO9A, MYRIP, MYT1L, N4BP1, NABP1, NAGPA, NAMPT, NAP1L1, NCALD, NCKAP1, NCOA4, NDNF, NDRG1, NECTIN3, NEXMIF, NF1, NFASC, NFIC, NFX1, NHLRC3, NHS, NID1, NIPA1, NIPBL, NKAPL, NKX2-2, NLGN2, NMT1, NMT2, NNMT, NOP9, NOVA2, NPTX1, NPTX2, NR4A3, NRCAM, NRF1, NRN1, NRSN1, NSD1, NSD2, NSG1, NSG2, NT5DC3, NTN4, NTNG1, NUAK1, NUDCD2, NUDT21, NUDT3, NUFIP2, NUMB, NUP37, NUP50, NUS1, NXT2, OAS2, OCRL, OGDH, OGFRL1, OGT, ONECUT2, ONECUT3, OPHN1, ORC5, OSBPL10, OSBPL2, OTC, OTUD6B, OXSR1, PABIR1, PABPC1L2A, PABPC1L2B, PACS2, PAFAH1B1, PAFAH1B2, PAIP1, PAIP2, PALLD, PAN2, PAN3, PANK3, PAPPA, PAQR5, PARM1, PARPBP, PAX5, PAX6, PBX2, PBX3, PC, PCARE, PCDH10, PCDH18, PCDH8, PCGF3, PCGF5, PCMT1, PCMTD1, PCNX1, PCSK5, PDE11A, PDE4D, PDE7A, PDE7B, PDGFRA, PDK3, PDK4, PDPN, PDXDC1, PDZD2, PDZD4, PDZD8, PEG10, PFKM, PFN1, PGAP4, PGRMC2, PHAF1, PHF12, PHF13, PHF20, PHF20L1, PHF21A, PHF21B, PHIP, PHLDB1, PHYHIPL, PI4K2A, PIAS1, PIK3AP1, PIK3R1, PIP5K1B, PIRT, PKN2, PLAG1, PLCB4, PLCE1, PLCG1, PLCL1, PLD1, PLEKHA7, PLEKHA8, PLEKHG3, PLEKHM1, PLOD2, PLPPR4, PLXNA3, PNISR, PNPLA4, POLH, POLR1F, POLR3G, POMGNT1, POU2F1, POU3F3, POU4F1, PPFIBP2, PPIL1, PPIL6, PPM1A, PPM1F, PPM1L, PPP1R11, PPP1R12A, PPP1R12B, PPP1R13B, PPP1R13L, PPP1R1C, PPP1R2, PPP1R3D, PPP1R9A, PPP1R9B, PPP3CA, PPP3R1, PPP3R2, PPP4R2, PRAF2, PRC1, PRDM1, PRDM16, PREPL, PRKAA2, PRKACA, PRKACB, PRKAR1A, PRKAR2A, PRKCE, PRKD1, PRP4K, PRPS2, PRR11, PRR14L, PRR3, PRRG3, PRRT3, PRRX1, PRUNE2, PSME4, PTAR1, PTCHD1, PTGER3, PTGR3, PTP4A1, PTPN4, PTPRG, PTPRN2, PURA, PYGO2, QKI, QSER1, RAB10, RAB11FIP5, RAB19, RAB21, RAB22A, RAB23, RAB27A, RAB2A, RAB35, RAB3B, RAB3C, RAB3GAP2, RAB6B, RAB9B, RABIF, RAC1, RACK1, RAD23B, RAD51, RALB, RALGAPB, RALGDS, RALGPS1, RALGPS2, RAPGEF4, RAPGEF5, RAPGEF6, RARG, RASA1, RASA2, RAVER2, RBM48, RBM5, RCAN3, RCC2, RD3, RDX, RECK, REEP1, REPS2, RETREG1, REV1, RFTN1, RGS17, RGS5, RGS7BP, RHD, RHOBTB1, RHOJ, RHOQ, RHPN2, RICTOR, RIMBP2, RIMKLA, RIMS3, RMND5A, RND3, RNF130, RNF144B, RNF152, RNF183, RNF207, RNF208, RNF217, RNF222, RNF4, RNF44, ROCK1, RPH3A, RPL36A-HNRNPH2, RPRD1B, RPS6KA6, RRAGD, RSU1, RTL6, RTN4, RTTN, RUNDC3B, RWDD4, S100PBP, S1PR1, S1PR2, SALL4, SAMD12, SAMD4A, SAMTOR, SAP30L, SAR1B, SATB2, SBDS, SC5D, SCARB2, SCML4, SCN1A, SCN2A, SCN3A, SCN8A, SCN9A, SCRT1, SCUBE3, SDC1, SDC2, SELENOI, SEMA5A, SEMA6D, SEPHS1, SEPTIN7, SEPTIN9, SESN2, SESN3, SETD7, SEZ6L2, SF3B3, SFXN5, SGK3, SGMS1, SGMS2, SGO1, SH3BGRL, SH3BGRL2, SH3BGRL3, SH3BP4, SH3BP5, SH3GLB2, SH3KBP1, SH3PXD2B, SH3RF2, SHANK2, SHC4, SHOC2, SHOX, SHROOM4, SIK1, SIK2, SINHCAF, SIRAL2, SKAP2, SKIL, SLAIN2, SLC16A9, SLC18A2, SLC1A1, SLC1A2, SLC22A23, SLC23A2, SLC24A2, SLC25A10, SLC25A16, SLC25A51, SLC26A9, SLC2A8, SLC30A1, SLC30A10, SLC30A7, SLC30A9, SLC33A1, SLC35A1, SLC35A2, SLC35B4, SLC35C1, SLC35G1, SLC39A1, SLC39A13, SLC39A9, SLC43A2, SLC44A2, SLC4A1, SLC4A7, SLC4A8, SLC6A6, SLC6A9, SLC7A14, SLC7A8, SLC8A1, SLC9A2, SLCO3A1, SLFN12, SLITRK4, SMAD1, SMAD7, SMARCA5, SMCR8, SMG5, SMIM13, SNAP23, SNX17, SNX22, SNX30, SNX4, SOCS5, SOCS7, SORT1, SOS1, SOWAHB, SOX11, SOX2, SOX5, SOX6, SP3, SPAG1, SPAST, SPATA13, SPATS2L, SPCS1, SPEN, SPIN1, SPIN3, SPPL2A, SPRTN, SPRY3, SPRY4, SPSB4, SPTBN2, SPTSSB, SREK1, SRSF6, SS18L1, SSH1, ST3GAL2, ST6GALNAC3, ST8SIA1, STAG1, STAM2, STARD13, STK17A, STK17B, STK35, STK38, STMND1, STOX2, STUM, SV2C, SWAP70, SYNCRIP, SYNE2, SYNGR2, SYPL1, TACC1, TAF15, TAF4, TAF4B, TAOK1, TAPT1, TARBP1, TAT, TBC1D12, TBL1X, TBR1, TBX1, TBXA2R, TCF19, TCF7L2, TCP11L2, TEAD1, TECTB, TENM4, TEX2, TFAP2B, TGFBR2, THAP1, THBS1, THBS2, TIAM1, TLCD2, TLN1, TMED2, TMEM106A, TMEM115, TMEM127, TMEM145, TMEM150C, TMEM170B, TMEM178B, TMEM198, TMEM218, TMEM231, TMEM245, TMEM41A, TMEM47, TMEM50B, TMEM67, TMEM68, TMEM86A, TMOD1, TMOD2, TNFAIP8, TNFSF11, TNKS2, TNPO1, TNRC6A, TNS1, TNS3, TOB1, TOPBP1, TOX, TOX2, TOX3, TP53INP1, TP53INP2, TP73, TPD52, TPST2, TRABD2B, TRIB3, TRIM37, TRIM52, TRIM66, TRIM71, TRIM8, TRIO, TRIQK, TRMT1L, TRPC4AP, TSHR, TSKU, TSNAX, TSPAN14, TSPAN4, TSPAN9, TTBK2, TTC39A, TTYH3, TUBD1, TUT4, TXNL1, TXNRD1, U2SURP, UBASH3B, UBE2D4, UBE2F, UBE2K, UBE2L3, UBE2Q2, UBE2R2, UBE2W, UBE3C, UBXN10, UBXN7, UCK2, UNC13A, UNC13C, UNC5D, UNKL, UPRT, UQCC6, USP13, USP15, USP24, USP36, USP5, USP6, USP6NL, UTP25, VAMP3, VANGL2, VAT1, VAT1L, VAV2, VCL, VEZT, VGLL3, VLDLR, VPS26B, VPS53, VSIR, WASF2, WASL, WDR45, WDR47, WDR5, WDR76, WDR82, WHAMM, WHR1, WIPF1, WIPI2, WNK2, WNT2B, WSB1, WWC2, XKR4, XPR1, YAF2, YES1, YIPF4, YWHAE, YWHAG, ZBED3, ZBTB20, ZBTB37, ZBTB40, ZBTB41, ZBTB6, ZBTB7A, ZBTB8A, ZC2HC1C, ZC3H15, ZC3H6, ZCCHC14, ZCCHC3, ZDHHC5, ZEB2, ZFAND4, ZFAND5, ZFC3H1, ZFP3, ZFP30, ZFP36L1, ZFP36L2, ZHX1, ZHX2, ZHX3, ZIC2, ZIC3, ZMPSTE24, ZNF189, ZNF24, ZNF280B, ZNF292, ZNF398, ZNF451, ZNF496, ZNF532, ZNF697, ZNF704, ZNF706, ZNF827, ZNRF1, ZZEF1
